Paper: PMC9487595
Source: Rummagene, which extracts columns of genes from supplementary tables. Genes are given as human symbols even where the study used another organism, and not in the table's order.

Column: supplementary_table_7-12_bbac377.xlsx-Supplementary_Table_10_Differe-Supplementary_Table_10_Differential_expressed_genes_DEGs_in_CD14_monocyte_with_different_COVID_status
Caption: collected from patients with acute respiratory distress syndrome (ARDS) in clinical settings (Figure 5A, **Supplementary Table 7**)  Click here for additional data file
Genes (176): SIGLEC1, NLRP1, RPLP0, CD74, RPS5, ITGB2, MS4A7, SERPINA1, MX1, SLC25A6, HLA-F, RPS6, RPS2, HLA-DMB, RGS2, EEF1A1, CD52, RSAD2, IFITM3, HLA-DMA, GSTP1, MT-ND6, FPR1, RPL3, SELL, RPL7, FCGRT, PSAP, CR1, FOS, ZFP36L2, RPL10, XAF1, HLA-DRB5, EIF1, FCGR1A, CTSS, RNF213, ZFP36L1, OAS2, FGL2, AHNAK, S100A12, EIF3L, IER2, RPL31, CDC42EP3, IFI6, CALM2, ADAR, ITM2B, RPL19, RPL5, CRTAP, MT-ND1, CD63, RNASE2, RPS18, RPL6, BTG1, FOSB, OTOF, MT-ND3, RPLP1, RSRP1, PLAC8, HLA-DPA1, RPS8, HLA-DPB1, CST3, MT-CO2, RPS27A, ACSL1, RPS14, PIM1, PLSCR1, JUN, CCNI, CD44, AP1S2, RPS4X, HLA-C, RPL7A, DUSP1, IFI44L, HLA-DRA, NOP53, CD4, ACTB, RPL8, RPS11, EEF2, DYSF, SORL1, RPL11, LGALS1, PKM, MT-CYB, EIF4B, SRRM2, PLBD1, SOCS3, MT-ND4, VCAN, RPL13, IFI27, NIBAN1, JUNB, RPL13A, CD14, HLA-DQB1, OGFRL1, S100A8, RPL10A, MT-CO1, EIF3C, CD163, ALDH2, BTF3, RPLP2, CTSA, CLU, GNAS, DDX60L, CKAP4, RPS3, IFITM2, TXNIP, SLC2A3, RPS23, PCBP2, PARP9, UBE2J1, ISG15, ALDH1A1, RPL18, CSF3R, APLP2, OAS3, SRGN, MT-ATP6, PABPC1, EPSTI1, SARAF, S100A9, TGFBI, CES1, TPM3, RPL23, NAP1L1, MT-CO3, LDHA, RPL18A, RPS3A, HLA-DRB1, IFIT1, HLA-E, TPT1, TYMP, ENO1, RPL15, LMNB1, S100A6, DDX5, TNFAIP2, SAMD9L, MX2, RPL9, RPS13, IFIT3, PNRC1, IFI44, RACK1, RSL1D1, RPL4, RPSA2

Column: supplementary_table_7-12_bbac377.xlsx-Supplementary_Table_11_Differe-Supplementary_Table_11_Differential_expressed_genes_DEGs_in_CD16_monocyte_with_different_COVID_status
Caption: collected from patients with acute respiratory distress syndrome (ARDS) in clinical settings (Figure 5A, **Supplementary Table 7**)  Click here for additional data file
Genes (160): EEF2, SELL, MS4A7, EPSTI1, RXRA, GPX1, MT-CYB, CD74, LYST, GLUL, S100A9, TNFSF10, RPL18, EIF3C, OAS2, SARAF, RASSF5, OAS3, RACK1, VMO1, CDKN1A, IFIT3, CPVL, HLA-E, RPLP0, MTSS1, MT-ND2, HLA-DRB1, DDX5, RPS6, TESC, CKB, OTOF, TXNIP, CCR1, MT-CO3, AHNAK, RPL6, FGL2, PLBD1, MT-CO2, STAT1, CD163, ISG15, VSIR, JAK1, CTSB, SLC25A6, RPS4X, XAF1, MT-ATP8, MT-ND3, PAG1, RSRP1, RSAD2, HLA-DRB5, PARP9, MT-CO1, RPL4, RPS2, NAP1L1, ZNF106, PLSCR1, PPM1N, RPL5, CYFIP2, RPS14, HLA-DRA, SIGLEC1, GBP1, PARP14, CD14, MX2, IFIT1, TSC22D3, FPR1, PLAC8, TIMP1, PIM1, TYMP, LRRFIP1, RPSA2, CTSL, WASF2, IRAK3, ATP2B1, RPL7, RPS3, RPL8, EEF1A1, RPS5, ADM, MBD2, RPL13A, EIF4B, KCTD12, FCGR1A, ITGAL, TAP1, RPL13, S100A8, HLA-A, MT-ND1, IFI44, MT-ATP6, NOP53, SRGN, RPL7A, BIN2, PABPC1, TCF7L2, SGK1, UNC119, PLEC, SIGLEC10, IFITM3, BTG1, ADAR, VCAN, TMSB10, GRN, SOCS3, RNF213, FCGR3A, PRKCB, RPL3, WDR11, LMNB1, SOD1, SPN, SLC44A2, SLAMF7, IFI44L, CDKN1C, PNRC1, CD79B, MS4A6A, MX1, IFI16, ARPC2, PABPC4, GNAS, MT-ND4, MNDA, IFI27, MT-ND6, RUNX3, CD300E, RPS19, CCNI, CD63, MT-ND5, RPS3A, C1QA, FCN1, NIBAN1, IFI6, ITSN2, LAP3, SAMD9L

Column: supplementary_table_7-12_bbac377.xlsx-Supplementary_Table_12_Gene_se-Supplementary_Table_12_Gene_set_used_for_module_scoring
Caption: collected from patients with acute respiratory distress syndrome (ARDS) in clinical settings (Figure 5A, **Supplementary Table 7**)  Click here for additional data file
Genes (16): HLA-DQB1, HLA-DRB5, HLA-F, HLA-DOA, HLA-DRB1, HLA-DQB2, HLA-DOB, HLA-DMB, HLA-DRA, HLA-DPB1, HLA-DMA, HLA-DQA1, HLA-E, HLA-DPA1, HLA-DQA2, HLA-C

Column: supplementary_table_7-12_bbac377.xlsx-Supplementary_Table_12_Gene_se-Unnamed_1
Caption: collected from patients with acute respiratory distress syndrome (ARDS) in clinical settings (Figure 5A, **Supplementary Table 7**)  Click here for additional data file
Genes (83): PARP9, UBA7, GBP2, RSAD2, GBP1, PSMA3, IFIT2, IFIT1, DDIT4, DDX60, IFI44L, CSF1, IFIT3, CGAS, CD74, TRIM21, LPAR6, USP18, MX1, IFIH1, NT5C3A, CMPK2, OASL, TRIM25, TRIM26, SAMD9, SSBP3, MX2, LAMP3, IFI30, PML, IFI16, SLC15A3, IFITM1, PSME1, IFI44, RIGI, PSMB8, WARS1, LY6E, BST2, RTP4, SAMD9L, HPSE, PARP12, TRIM14, UBE2L6, IFITM2, MOV10, PARP14, HERC6, IRF1, PSMB9, TRAFD1, ADAR, OAS2, B2M, PROCR, NAMPT, CASP1, C1S, CASP8, TXNIP, DHX58, ISG20, ISG15, PSME2, TRIM5, HELZ2, ELF1, IFITM3, GBP4, LAP3, ZC3HAV1, NMI, IFI35, OAS1, CMTR1, SLC25A28, EIF2AK2, SUN2, IRF7, IFI27
